Paper: PMC8375436
Gene lists read by software from the paper's tables and supplementary files (Rummagene). Names were converted to human gene symbols, whatever the organism studied; row order is not kept.

Column: Table_1.xlsx-Target_Gene_List-gene_symbol
Caption: The original contributions presented in the study are included in the article/**Supplementary Material**  Click here for additional data file
Genes (161): USP44 AFG1L NFATC2 HLA-DMB ADA PPIAP40 RCSD1 RAD21 B2M NACA2 PRRG4 PLA2R1 PGS1 SIPA1 FCGR3B CTDSPL2 ISG20 PF4 IL15 SH2D1B CEACAM8 KLRF1 HLA-DPB1 CCNB2 GUSB TRIM52 TIRAP AKAP13 MT-ND6 MICAL2 ERBB2 HLA-F CLASRP MT-CO3 SLC1A3 TNFRSF1A IL1RAP ZNF438 TNFRSF8 PTPN6 HBS1L LMAN2 GARNL3 PTEN FOXP3 CXCL8 AKAP11 RAD50 MPIG6B ZNF382 WAS HBA2 TAMM41 PPIAL4D HBB TAP1 AKR1C3 TYROBP YWHAZ IL23A OLFM2 ITGAX AIF1 HLA-DMA HBA1 FCN1 PPIAL4E PLAUR PPIAL4G SENP6 ZSCAN26 CDC20 RPLP0 MT-ND5 RAB38 RHOC PDIA2 PNP SEMA7A CD9 RAP2A USP34 UBAC2 MT-ND1 GNPTAB IL2RA CD52 IL32 PPIAL4A LTBP3 KIT IRF1 GUCD1 BCL2 MAP2K4 MAPK1 HMBS EVI2B MCAT ACADVL USP37 SLAMF7 FAS RAB11A SLC6A6 PPIAL4C TANK GPR68 COPA PPIAL4F IL33R NCAM1 MLPH HLA-DOA SOS1 BANK1 TAOK2 SRP14 NFYC CDK4 ASPH NFKB2 ZNF683 ICAM3 SPATA6 UBD KLRC2 FANCG TNF PPIAP59 MT-CO1 ITPR2 PTGDR PCLAF USP30 MT-ND2 ITM2A CTBP2 IL2RG TLR2 MCTP2 BAX TUFM GPBAR1 FKBP1A CD55 ACTG1 LIG4 IFNG NKG7 HSPE1 TRO POTEM PPIAL4H NASP FCGR3A DCAF12 CNDP2 ZNF775 LGALS3 CD14
